Paper: PMC4376589
Gene lists read by software from the paper's tables and supplementary files (Rummagene). Names were converted to human gene symbols, whatever the organism studied; row order is not kept.

Column: v1.xml-Table_1-Ligand; v1.xml-Table_2-Ligand
Genes (6): WBP2, PTCH1, SMAD7, PTPN14, ARHGAP24, WBP1
